Paper: PMC12586167 (part 2 of 3)
Gene lists read by software from the paper's tables and supplementary files (Rummagene). Names were converted to human gene symbols, whatever the organism studied; row order is not kept.

Column: 41593_2025_2075_MOESM2_ESM.xlsx-STable5-Unnamed_0
Genes (1267): AATF, ABL1, ABR, ACAP2, ACBD6, ACOT9, ACSL3, ACTR2, ACYP2, ADAM10, ADAMTSL2, ADAP2, ADCY3, ADCY7, ADGRG1, ADGRV1, ADNP, AEBP2, AFF1, AFF4, AFG2A, AFMID, AGFG1, AGO2, AHCTF1, AHCYL2, AIG1, AKAP7, AKR1B1, ALG13, ALMS1, ALPK1, AMD1, AMFR, AMPD2, AMZ1, ANAPC1, ANAPC10, ANK2, ANKAR, ANKFY1, ANKHD1, ANKMY1, ANKRD17, ANKRD37, ANKRD44, ANKS1A, ANKUB1, ANO10, ANO6, ANP32A, ANXA4, AOPEP, AP1B1, AP4E1, APAF1, APBA1, APBA2, APBB1IP, APC, APPBP2, ARB2A, ARFGAP3, ARHGAP12, ARHGAP15, ARHGAP24, ARHGAP25, ARHGAP27, ARHGAP32, ARHGAP35, ARHGDIB, ARHGEF2, ARHGEF7, ARID1A, ARID1B, ARID3A, ARK2N, ARL17B, ARL5A, ARL5B, ARL6IP5, ARMC8, ARMH4, ARRDC3, ARSB, ASCC3, ASPH, ASXL2, ATE1, ATF3, ATF7IP, ATF7IP2, ATG10, ATG3, ATP10D, ATP11C, ATP13A3, ATP1B1, ATP2C1, ATP6V1B2, ATP8B4, ATRN, ATRX, ATXN10, ATXN7L1, AUTS2, BAZ1B, BAZ2B, BBS9, BBX, BCAR3, BCAS2, BCAS3, BCAT1, BCKDHB, BICD1, BICRAL, BIN2, BLTP3A, BLTP3B, BMP2K, BMPR1A, BNIP3L, BPTF, BRD10, BRWD1, BTAF1, BTBD10, BTBD7, BTG1, BTG3, BTRC, BZW1, C12orf75, C1GALT1, C2CD5, C5AR1, C6orf62, C9orf72, CAB39, CACUL1, CADM2, CADPS2, CALM2, CAMKMT, CAMSAP2, CAP1, CAPN7, CAPZB, CARD8, CASC3, CASK, CBR4, CCDC47, CCDC50, CCDC6, CCDC7, CCM2, CCNT1, CCNT2, CCSER2, CD4, CD55, CD69, CDC14A, CDIN1, CDK13, CDK14, CDKAL1, CDR2, CDYL, CECR2, CEMIP2, CEP128, CEP350, CEP63, CEPT1, CERK, CERT1, CHCHD3, CHD1L, CHD6, CHD7, CHD9, CHKA, CHORDC1, CHPT1, CHST11, CLASP1, CLCN3, CLCN5, CLEC16A, CLEC2B, CLEC7A, CLIP2, CLK1, CLOCK, CLSTN1, CLU, CLYBL, CMC1, CMIP, CMTM6, CNEP1R1, CNPY3, CNTLN, CNTRL, COA1, COG5, COG6, COMMD1, COMMD10, COP1, COPB1, CPEB4, CPPED1, CPSF2, CRADD, CREBBP, CREBL2, CREBRF, CREM, CRYAB, CSDE1, CSF1R, CSF2RA, CSNK1D, CSTF3, CTBP2, CTNNA2, CTNNB1, CTSC, CTSD, CTTNBP2NL, CUL5, CWC27, CXADR, CXCR4, CYB5R4, CYCS, CYP51A1, CYREN, CYRIB, CYSTM1, CYTIP, DAAM1, DAGLB, DAP, DCAF10, DCAF7, DCLRE1C, DCP2, DCTN4, DCUN1D1, DDX17, DDX24, DDX27, DDX39B, DDX3X, DDX3Y, DDX5, DDX6, DDX60L, DEF6, DENND11, DENND4A, DGCR2, DGKD, DHFR, DHTKD1, DHX15, DHX34, DIP2A, DIP2B, DIPK1A, DIS3L2, DISC1, DNAJB14, DNAJB6, DNAJC13, DNM2, DOCK11, DOCK2, DOCK8, DOP1A, DOP1B, DPH6, DPP8, DRAM2, DTNB, DTNBP1, DTX2, DUSP10, DUSP22, DYM, ECHDC1, EDEM1, EDEM3, EED, EEFSEC, EEIG2, EFL1, EFR3A, EGLN1, EHBP1, EHMT1, EIF1AX, EIF2A, EIF2AK2, EIF2AK3, EIF2B3, EIF4A1, EIF4A2, EIF4A3, EIF4B, EIF4G2, EIF4G3, ELF2, ELK3, ELP2, ELP4, EMB, EMD, EMILIN2, ENO1, ENOX2, ENTPD1, EP300, EPB41L2, EPC2, EPHB2, EPS15, EPS15L1, EPSTI1, ERBIN, ERCC6L2, ERI3, ERO1A, ESF1, ESYT2, ETNK1, ETV5, EVI5, EXOC2, EXOC3, EXOC4, EXOC6, EXOC6B, EYA2, EZR, FAF1, FAM110B, FAM120A, FAM120B, FAM133B, FAM135A, FAM162A, FAM168A, FAM185A, FAM53B, FAM53C, FAR2, FARP2, FARS2, FBXL17, FBXL4, FBXO11, FBXO33, FBXO38, FBXW4, FBXW8, FCGR2A, FCGRT, FCHSD2, FDFT1, FEM1C, FER, FERRY3, FEZ2, FGD2, FGD3, FGD4, FGFR1, FGGY, FHIT, FIG4, FILIP1L, FIP1L1, FLI1, FLOT2, FNBP1L, FNBP4, FNIP1, FOCAD, FOSL2, FOXK2, FOXN3, FRMD4A, FRS2, FSCN1, FTCDNL1, FTO, FUT8, FXR1, G3BP2, GAB3, GABARAPL1, GALK2, GARNL3, GAS6, GASK1B, GBE1, GDAP1, GDAP2, GDI2, GFAP, GGA2, GGNBP2, GIT2, GLB1, GLCE, GMDS, GNA15, GNS, GOLGB1, GOLM2, GOSR1, GPAT4, GPATCH2, GPATCH2L, GPATCH8, GPC5, GPCPD1, GPHN, GPI, GPM6A, GRAMD4, GSE1, GSK3B, GSPT1, GTF2F2, GTF2I, GTPBP1, GUK1, H3-3A, HBP1, HDAC8, HEATR3, HECTD2, HECTD4, HERC2, HERC4, HERPUD1, HEXA, HIBCH, HINT1, HIPK2, HLA-DMA, HLA-DMB, HLCS, HMG20A, HMGB1, HMGCS1, HMGN1, HNMT, HNRNPA3, HNRNPDL, HNRNPK, HNRNPU, HOMER1, HP1BP3, HPGDS, HPRT1, HPS5, HRH2, HS6ST1, HSD17B12, HSPA9, HSPBAP1, HSPD1, HSPE1, HYCC2, ID2, IFI16, IFI30, IFI44L, IKZF1, IL13RA1, IL18, IL3RA, ILF3, ILRUN, INKA2, INO80D, INPP4A, INPP5A, INPP5F, INSIG1, INSIG2, INTS10, INVS, IPO7, IQGAP1, IQGAP2, IREB2, IRF2, IRF8, ITFG1, ITGAM, ITGB5, ITPK1, ITSN1, JAK2, JMJD1C, JMY, JUN, JUND, KANSL1, KANSL1L, KCNQ1, KCTD20, KDM3A, KDM4B, KDM5A, KDM5B, KIAA0319L, KIAA0930, KIAA1328, KIF1B, KLF12, KLHDC10, KLHL18, KLHL2, KLHL24, KLHL8, KMT5B, KRCC1, KSR1, L3MBTL4, LAPTM4A, LAT2, LATS1, LCORL, LCP1, LDHA, LEPR, LIMD1, LIN52, LINC02798, LMBR1, LMO2, LMO7, LNPEP, LONP1, LONP2, LOXL3, LPAR5, LPAR6, LPCAT1, LPCAT2, LPIN2, LPXN, LRBA, LRIG1, LRMDA, LRRC28, LRRC37A3, LRRC37B, LRRC4C, LRRC69, LST1, LUC7L2, LUZP1, LY86, LYPLA1, LYPLAL1, MAD1L1, MAEA, MAGI3, MAGT1, MALT1, MAML2, MAML3, MAN1A2, MAN1C1, MANBA, MAP1LC3B, MAP2K1, MAP2K5, MAP3K14, MAP3K3, MAP3K5, MAP4K4, MAPK14, MAPK1IP1L, MAPK6, MAPK8, MAPRE2, MARCHF1, MARCHF6, MARK2, MAST2, MAT2A, MAVS, MBD5, MBNL1, MBNL2, MBTD1, MCCC1, MCF2L, MCF2L2, MCM9, MCPH1, MDM2, MDM4, ME2, MED12L, MED13L, MEF2A, MEF2C, MEF2D, MEGF9, METTL15, METTL21A, METTL25, METTL9, MFSD1, MGAT1, MGAT4A, MGAT5, MGMT, MGST2, MIA2, MIB1, MICU3, MILR1, MIMS1, MKNK1, MLXIP, MLXIPL, MNAT1, MOB1B, MORF4L1, MORF4L2, MOSMO, MPC2, MPHOSPH8, MPRIP, MRTFA, MRTFB, MSH3, MSL2, MSMO1, MT-CO2, MT-CO3, MT-ND1, MT2A, MTA3, MTCH1, MTURN, MTUS1, MXD1, MXD4, MXI1, MYCBP2, MYH9, MYO10, MYO18A, MYO1F, MYOF, N4BP1, N4BP2L2, NAALADL2, NAPA, NAV3, NBDY, NBEA, NBPF1, NCEH1, NCOA1, NCOA2, NCOA3, NCOA5, NDEL1, NDFIP1, NDUFAF6, NEK10, NEMF, NF1, NFATC2, NFATC3, NFIL3, NFYA, NFYC, NGLY1, NHLRC2, NIN, NKD1, NMD3, NNT, NOP58, NPM1, NR1D2, NR3C2, NR4A1, NR4A2, NR4A3, NRIP1, NRP1, NRXN1, NSD1, NSF, NSL1, NSRP1, NUDCD3, NUDT3, NUP58, NUPR1, NXN, OAT, OAZ1, OGA, OGFR, OGFRL1, OLA1, OSBPL11, OSBPL1A, OSBPL6, OSTF1, OTUD4, OXSR1, P4HB, PABPC4, PACS1, PACS2, PACSIN2, PAK1, PANK2, PAPOLA, PAPOLG, PARD3B, PARG, PARN, PARP8, PARP9, PBRM1, PBX3, PCBD2, PCF11, PCGF5, PCSK5, PDCD4, PDE4A, PDE4DIP, PDIA6, PDK1, PDK3, PDPK1, PDSS2, PECAM1, PER1, PFKFB4, PGAM1, PGGT1B, PHC2, PHF14, PHF3, PHKB, PHTF2, PHYKPL, PI4K2A, PIBF1, PIGN, PIK3CG, PIK3IP1, PIK3R1, PIP4K2A, PITPNC1, PKD2, PKM, PKN2, PLCG2, PLCL2, PLCXD3, PLD1, PLEKHM3, PLIN2, PLP1, PLXNC1, PMM2, PMS1, PNPLA8, POC1B, POMP, PPA2, PPARGC1B, PPM1L, PPP1R15A, PPP1R2, PPP1R21, PPP1R3B, PPP2CA, PPP2R2A, PPP3CA, PPP3CB, PPP3R1, PPP4R1, PRAG1, PRIM2, PRKAG2, PRKN, PRKX, PRMT2, PRMT3, PRMT9, PRPF38B, PRR14L, PRR5, PSD3, PSMA1, PSMC6, PSME4, PSMF1, PSPC1, PTAR1, PTBP3, PTCHD4, PTEN, PTGDS, PTGES3, PTK2, PTK2B, PTPN18, PTPN4, PTPN9, PUM1, PUM2, PURA, PXK, QSER1, QTMAN, R3HCC1L, R3HDM1, R3HDM2, RAB11A, RAB21, RAB28, RAB31, RABGAP1, RABGAP1L, RABGEF1, RAD51B, RAF1, RALGAPA2, RALGAPB, RANBP2, RANBP3, RAP1B, RAP1GAP2, RAP2A, RAPGEF6, RASSF8, RBAK-RBAKDN, RBM19, RBM39, RBM41, RBMS1, RBPJ, RC3H1, RCBTB2, RECK, REEP3, RELCH, REPS1, RESF1, REV3L, RFX3, RFX7, RGPD5, RGS10, RGS2, RHBDD1, RHOB, RIC8B, RIN2, RIOK3, RIPK2, RLIM, RNASEH2B, RNF115, RNF125, RNF130, RNF135, RNF145, RNF149, RNF169, RNF213, RNF216, RNF38, RNMT, ROCK2, RPAP2, RPL17, RPL26, RPL36A, RPL39, RPRD1A, RPRD2, RPTOR, RSRC2, RSRP1, RTN3, RUFY3, RUNX1, RYBP, RYR1, S100B, S100PBP, SAFB, SAMD12, SAMD9L, SAMHD1, SAP30, SARNP, SAT2, SCAI, SCAMP2, SCAPER, SCLT1, SCMH1, SCML1, SDCCAG8, SEC14L1, SEC22A, SEC23A, SEC24B, SEC62, SELENOO, SELPLG, SEM1, SENP6, SEPTIN2, SEPTIN6, SEPTIN7, SERGEF, SERINC5, SERPINB6, SERTAD2, SESTD1, SETBP1, SETD2, SETD3, SETX, SFXN5, SGK3, SGMS1, SH3BP5, SHLD1, SHMT1, SHOC1, SHOC2, SHPRH, SIGLEC8, SIK2, SIMC1, SIPA1L2, SIRPB2, SLA, SLAIN2, SLBP, SLC10A7, SLC16A3, SLC19A2, SLC25A3, SLC25A33, SLC25A36, SLC29A3, SLC2A5, SLC2A9, SLC38A10, SLC38A9, SLC39A10, SLC39A11, SLC49A4, SLC60A2, SLC71A1, SLC7A6, SLC7A7, SLCO2B1, SLIRP, SLX4IP, SMAD2, SMARCA1, SMARCA2, SMARCA5, SMARCC2, SMC5, SMCHD1, SMG1, SMG6, SMS, SMYD3, SNAPC1, SNRNP70, SNX13, SNX25, SNX29, SNX30, SNX8, SOS1, SP110, SP140, SP140L, SPATS2L, SPIN1, SPNS2, SPOP, SPOPL, SPRED1, SPTLC2, SRBD1, SREBF2, SRGAP2, SRGAP2B, SRGAP2C, SRRM2, SRSF2, SRSF3, SRSF7, SSBP3, ST18, ST6GAL1, ST8SIA4, STAMBPL1, STAU2, STIM1, STIM2, STK17A, STK3, STK32B, STK38L, STPG2, STRAP, STRBP, STX16, STXBP5, SUCLA2, SUCLG2, SUCO, SUFU, SUMF1, SUPT3H, SUPT6H, SWAP70, SYAP1, SYK, SYNGR2, SYT6, TAB2, TAF3, TAF5L, TAGAP, TAL1, TAMALIN, TANGO6, TASOR, TASOR2, TASP1, TBC1D1, TBC1D14, TBC1D16, TBC1D30, TBC1D5, TBCA, TBCK, TBK1, TBL1XR1, TDRD3, TDRD7, TENT4B, TET3, TFCP2, TGFBR2, THADA, THEMIS2, THOC2, TIAM2, TIMM23B, TIMP2, TIPARP, TLE4, TLN2, TLR1, TLR10, TLR5, TM6SF1, TM7SF3, TMCC1, TMED8, TMEM135, TMEM140, TMEM164, TMEM245, TMEM260, TMEM39A, TMLHE, TMOD2, TMT1A, TNFRSF1A, TNFRSF1B, TNIK, TNRC6B, TNS3, TOP1, TOP2B, TPM4, TPP2, TPTEP2-CSNK1E, TRAF3IP3, TRAK1, TRANK1, TRAPPC12, TRAPPC8, TRAPPC9, TRERF1, TRIM44, TRIP11, TRNAU1AP, TRPC4AP, TRRAP, TSLIG1, TSNAX, TTC13, TTC14, TTC17, TTC28, TUBA1A, TUBGCP2, TUBGCP3, UBA1, UBA2, UBA6, UBAP2L, UBE2B, UBE2E2, UBE2E3, UBE2F, UBE2H, UBE2R2, UBE2W, UBE3C, UBE3D, UBL3, UBR1, UBR3, UBR5, UBXN2B, UGGT2, ULK2, UMAD1, UQCRH, URI1, USP24, USP25, USP33, USP36, USP37, USP47, USP6NL, USP9Y, USPL1, UTRN, VAPA, VAV1, VAV2, VEGFA, VGLL4, VIM, VPS13B, VPS26A, VPS41, VPS45, VPS53, VPS54, VTI1A, WASHC1, WASHC4, WBP11, WDFY2, WDFY3, WDFY4, WDPCP, WDR20, WDR27, WDR37, WDR45B, WDR48, WDR7, WDR70, WIPI2, WNT2B, WWC2, WWP2, XAF1, XKR6, XRCC4, XRCC5, XRCC6, YAF2, YBX3, YEATS2, YLPM1, YPEL2, YTHDC1, YTHDC2, YTHDF3, ZBED5, ZBTB1, ZBTB20, ZBTB25, ZBTB35, ZBTB38, ZBTB44, ZC3H15, ZC3H3, ZC3HAV1, ZCCHC7, ZDHHC14, ZDHHC2, ZDHHC21, ZFAND5, ZFHX3, ZFX, ZMAT3, ZMYM2, ZMYM4, ZMYND11, ZMYND8, ZNF106, ZNF141, ZNF143, ZNF148, ZNF236, ZNF254, ZNF277, ZNF292, ZNF331, ZNF33A, ZNF362, ZNF438, ZNF516, ZNF609, ZNF638, ZNF652, ZNF678, ZNF706, ZNF710, ZNF718, ZNF721, ZNF780B, ZNF782, ZNF800, ZNF846, ZNF91, ZNRF2, ZXDC, ZYG11B

Column: 41593_2025_2075_MOESM2_ESM.xlsx-STable5-gene
Genes (1868): A2M, AAK1, AATF, ABCC4, ABCC5, ABCE1, ABL1, ABR, ACAP2, ACBD6, ACOT9, ACSL1, ACSL3, ACTB, ACTR2, ACYP2, ADAM10, ADAM17, ADAM9, ADAMTSL2, ADAP2, ADCY3, ADCY7, ADGRG1, ADGRV1, ADK, ADNP, AEBP2, AFF1, AFF4, AFG2A, AFMID, AGFG1, AGO2, AHCTF1, AHCYL2, AIDA, AIG1, AKAP7, AKR1B1, ALCAM, ALG13, ALMS1, ALPK1, AMD1, AMFR, AMPD2, AMZ1, ANAPC1, ANAPC10, ANK2, ANKAR, ANKFY1, ANKH, ANKHD1, ANKMY1, ANKRD17, ANKRD37, ANKRD44, ANKS1A, ANKUB1, ANO10, ANO6, ANOS1, ANP32A, ANXA4, AOAH, AOPEP, AP1B1, AP4E1, APAF1, APBA1, APBA2, APBB1IP, APC, APOE, APPBP2, APPL2, ARB2A, ARFGAP3, ARFIP1, ARHGAP12, ARHGAP15, ARHGAP17, ARHGAP18, ARHGAP20, ARHGAP22, ARHGAP24, ARHGAP25, ARHGAP27, ARHGAP31, ARHGAP32, ARHGAP35, ARHGDIB, ARHGEF2, ARHGEF6, ARHGEF7, ARID1A, ARID1B, ARID3A, ARID4B, ARID5B, ARIH1, ARK2N, ARL15, ARL17B, ARL5A, ARL5B, ARL6IP5, ARL8B, ARMC8, ARMH4, ARRB1, ARRDC3, ARSB, ASAH1, ASCC3, ASH1L, ASPH, ASXL2, ATE1, ATF3, ATF7IP, ATF7IP2, ATG10, ATG3, ATG4C, ATG7, ATM, ATP10D, ATP11B, ATP11C, ATP13A3, ATP1B1, ATP1B3, ATP2C1, ATP6V0A1, ATP6V1B2, ATP6V1C1, ATP8B4, ATRN, ATRX, ATXN10, ATXN7L1, AUTS2, AVL9, AZIN1, B2M, B4GALT1, BACH1, BASP1, BAZ1B, BAZ2B, BBS9, BBX, BCAR3, BCAS2, BCAS3, BCAT1, BCKDHB, BCL2L1, BCL6, BHLHE41, BICD1, BICRAL, BIN1, BIN2, BLNK, BLTP3A, BLTP3B, BMP2K, BMPR1A, BMPR2, BNIP3L, BPTF, BRAF, BRD10, BRWD1, BTAF1, BTBD10, BTBD7, BTG1, BTG2, BTG3, BTRC, BZW1, C12orf75, C1GALT1, C2CD5, C3, C3AR1, C5AR1, C6orf62, C9orf72, CA8, CAB39, CACNA1A, CACNA1D, CACUL1, CADM2, CADPS2, CALM2, CALR, CAMK2D, CAMKMT, CAMSAP2, CANX, CAP1, CAPN7, CAPZA1, CAPZB, CARD11, CARD8, CARMIL1, CASC3, CASK, CBL, CBR4, CCDC47, CCDC50, CCDC6, CCDC7, CCM2, CCND3, CCNL1, CCNT1, CCNT2, CCSER2, CD14, CD163, CD226, CD4, CD53, CD55, CD63, CD69, CD74, CD83, CD84, CD86, CD9, CDC14A, CDC42SE2, CDIN1, CDK13, CDK14, CDK6, CDKAL1, CDKN1A, CDR2, CDYL, CEBPD, CECR2, CEMIP2, CEP128, CEP350, CEP63, CEPT1, CERK, CERT1, CHCHD3, CHD1, CHD1L, CHD2, CHD6, CHD7, CHD9, CHKA, CHORDC1, CHPT1, CHST11, CHSY1, CHSY3, CIITA, CLASP1, CLCN3, CLCN5, CLEC16A, CLEC2B, CLEC7A, CLIP2, CLK1, CLOCK, CLSTN1, CLU, CLYBL, CMC1, CMIP, CMKLR1, CMTM6, CNEP1R1, CNPY3, CNTLN, CNTRL, COA1, COG5, COG6, COMMD1, COMMD10, COP1, COPA, COPB1, COTL1, CPEB4, CPED1, CPM, CPPED1, CPQ, CPSF2, CPVL, CRADD, CREB1, CREB3L2, CREBBP, CREBL2, CREBRF, CREM, CRK, CRYAB, CSDE1, CSF1R, CSF2RA, CSGALNACT1, CSNK1D, CSTF3, CTBP2, CTNNA1, CTNNA2, CTNNB1, CTNND1, CTSB, CTSC, CTSD, CTTNBP2, CTTNBP2NL, CUEDC1, CUL1, CUL5, CWC27, CX3CR1, CXADR, CXCR4, CYB5R4, CYBB, CYCS, CYFIP1, CYLD, CYP51A1, CYREN, CYRIA, CYRIB, CYSTM1, CYTH1, CYTIP, DAAM1, DAGLB, DAP, DCAF10, DCAF7, DCLRE1C, DCP2, DCTN4, DCUN1D1, DDIT4, DDX10, DDX17, DDX21, DDX24, DDX27, DDX39B, DDX3X, DDX3Y, DDX5, DDX6, DDX60L, DEF6, DENND11, DENND2B, DENND4A, DENND4C, DENND5A, DEPTOR, DGCR2, DGKD, DHFR, DHTKD1, DHX15, DHX34, DHX36, DIAPH2, DIP2A, DIP2B, DIPK1A, DIS3L2, DISC1, DLG2, DNAJB14, DNAJB6, DNAJC13, DNM2, DNMT3A, DOCK10, DOCK11, DOCK2, DOCK8, DOP1A, DOP1B, DPH6, DPP8, DPYD, DPYSL2, DRAM2, DSCAM, DTNB, DTNBP1, DTX2, DUSP1, DUSP10, DUSP22, DYM, E2F3, ECHDC1, EDA, EDEM1, EDEM3, EED, EEF1A1, EEFSEC, EEIG2, EFL1, EFR3A, EGLN1, EHBP1, EHMT1, EIF1, EIF1AX, EIF2A, EIF2AK2, EIF2AK3, EIF2B3, EIF4A1, EIF4A2, EIF4A3, EIF4B, EIF4G2, EIF4G3, ELF1, ELF2, ELK3, ELL, ELL2, ELMO1, ELOVL5, ELP2, ELP4, EMB, EMD, EMILIN2, EML1, EML4, ENO1, ENOX2, ENTPD1, EP300, EPB41, EPB41L2, EPB41L3, EPC2, EPHB2, EPS15, EPS15L1, EPS8, EPSTI1, ERBIN, ERC2, ERCC6L2, ERGIC1, ERI3, ERO1A, ESF1, ESYT2, ETF1, ETNK1, ETV5, ETV6, EVI5, EVL, EXOC2, EXOC3, EXOC4, EXOC6, EXOC6B, EXT1, EYA2, EYA3, EZR, FAF1, FAM110B, FAM120A, FAM120B, FAM133B, FAM135A, FAM13A, FAM149A, FAM162A, FAM168A, FAM177B, FAM185A, FAM53B, FAM53C, FAR2, FARP1, FARP2, FARS2, FAU, FBXL17, FBXL4, FBXO11, FBXO33, FBXO38, FBXW4, FBXW7, FBXW8, FCGBP, FCGR2A, FCGRT, FCHSD2, FDFT1, FEM1C, FER, FERRY3, FEZ2, FGD2, FGD3, FGD4, FGFR1, FGGY, FHIT, FIG4, FILIP1L, FIP1L1, FKBP5, FLI1, FLOT2, FLT1, FMN1, FMNL1, FMNL2, FMNL3, FNBP1L, FNBP4, FNIP1, FNIP2, FOCAD, FOS, FOSL2, FOXK2, FOXN3, FOXO1, FOXP1, FOXP2, FRMD4A, FRS2, FSCN1, FTCDNL1, FTH1, FTL, FTO, FUT8, FXR1, FYB1, G3BP2, GAB1, GAB3, GABARAPL1, GALK2, GALNT1, GALNT7, GAPDH, GAREM1, GARNL3, GAS6, GASK1B, GBE1, GCNT2, GDAP1, GDAP2, GDI2, GFAP, GGA1, GGA2, GGNBP2, GIT2, GK, GLB1, GLCCI1, GLCE, GLDN, GLUL, GMDS, GNA12, GNA13, GNA15, GNAQ, GNAS, GNB4, GNG2, GNS, GOLGA4, GOLGB1, GOLM2, GOSR1, GPAT4, GPATCH2, GPATCH2L, GPATCH8, GPBP1, GPC5, GPCPD1, GPD2, GPHN, GPI, GPM6A, GPNMB, GPR183, GPR34, GRAMD1A, GRAMD4, GRB2, GRID2, GRK5, GSAP, GSE1, GSK3B, GSN, GSPT1, GTF2F2, GTF2I, GTF2IRD1, GTPBP1, GUK1, H2AC6, H3-3A, H3-3B, HAMP, HAVCR2, HBP1, HCK, HDAC8, HDAC9, HEATR3, HECTD2, HECTD4, HERC2, HERC4, HERPUD1, HEXA, HIBCH, HIF1A, HINT1, HIPK2, HIVEP2, HIVEP3, HK2, HLA-A, HLA-B, HLA-C, HLA-DMA, HLA-DMB, HLA-DPA1, HLA-DPB1, HLA-DQA1, HLA-DQB1, HLA-DRA, HLA-DRB1, HLA-DRB5, HLCS, HMG20A, HMGB1, HMGCS1, HMGN1, HMOX1, HNMT, HNRNPA3, HNRNPDL, HNRNPH1, HNRNPK, HNRNPU, HOMER1, HP1BP3, HPCAL1, HPGDS, HPRT1, HPS5, HRH2, HS3ST4, HS6ST1, HSD17B12, HSP90AA1, HSP90AB1, HSP90B1, HSPA5, HSPA9, HSPBAP1, HSPD1, HSPE1, HSPH1, HTRA1, HYCC2, ID2, IFI16, IFI30, IFI44L, IFRD1, IGSF21, IKZF1, IKZF2, IL13RA1, IL17RA, IL18, IL3RA, IL6ST, ILF3, ILRUN, INKA2, INO80D, INPP4A, INPP5A, INPP5F, INSIG1, INSIG2, INTS10, INVS, IPCEF1, IPO7, IQGAP1, IQGAP2, IRAG2, IRAK2, IREB2, IRF2, IRF8, ITFG1, ITGA9, ITGAM, ITGAV, ITGB1, ITGB5, ITM2B, ITPK1, ITPR1, ITPR2, ITSN1, JAK2, JARID2, JAZF1, JMJD1C, JMY, JUN, JUNB, JUND, KANSL1, KANSL1L, KBTBD12, KCNIP1, KCNK13, KCNQ1, KCNQ3, KCTD12, KCTD20, KDM3A, KDM4B, KDM5A, KDM5B, KHDRBS3, KIAA0232, KIAA0319L, KIAA0930, KIAA1328, KIF1B, KIF26B, KLF12, KLF6, KLF7, KLHDC10, KLHL18, KLHL2, KLHL24, KLHL5, KLHL6, KLHL8, KMT2E, KMT5B, KRCC1, KSR1, L3MBTL4, LAP3, LAPTM4A, LAT2, LATS1, LCOR, LCORL, LCP1, LCP2, LDHA, LEPR, LGMN, LHFPL2, LILRB1, LIMD1, LIMK2, LIMS1, LIN52, LINC02798, LITAF, LMBR1, LMO2, LMO7, LNPEP, LONP1, LONP2, LOXL3, LPAR1, LPAR5, LPAR6, LPCAT1, LPCAT2, LPIN2, LPP, LPXN, LRBA, LRCH1, LRIG1, LRMDA, LRRC28, LRRC37A3, LRRC37B, LRRC4C, LRRC69, LRRK1, LST1, LUC7L2, LUZP1, LY86, LYPLA1, LYPLAL1, LYST, MACROH2A1, MAD1L1, MAEA, MAF, MAGI1, MAGI3, MAGT1, MALT1, MAML2, MAML3, MAN1A2, MAN1C1, MAN2A1, MANBA, MAP1LC3B, MAP2K1, MAP2K5, MAP3K14, MAP3K2, MAP3K3, MAP3K5, MAP3K8, MAP4K3, MAP4K4, MAPK14, MAPK1IP1L, MAPK6, MAPK8, MAPKAP1, MAPRE2, MARCHF1, MARCHF3, MARCHF6, MARK2, MAST2, MAT2A, MAVS, MAX, MB21D2, MBD5, MBNL1, MBNL2, MBTD1, MCCC1, MCF2L, MCF2L2, MCL1, MCM9, MCPH1, MCTP1, MDM2, MDM4, ME2, MED12L, MED13L, MEF2A, MEF2C, MEF2D, MEGF9, MERTK, METTL15, METTL21A, METTL25, METTL9, MFSD1, MGAT1, MGAT4A, MGAT5, MGLL, MGMT, MGST2, MIA2, MIB1, MICU3, MILR1, MIMS1, MITF, MKNK1, MLXIP, MLXIPL, MNAT1, MOB1B, MORF4L1, MORF4L2, MOSMO, MPC2, MPHOSPH8, MPRIP, MPZL1, MRC1, MRTFA, MRTFB, MS4A6A, MSH3, MSL2, MSMO1, MSR1, MSRA, MT-ATP6, MT-CO2, MT-CO3, MT-ND1, MT-ND3, MT2A, MTA3, MTCH1, MTSS1, MTURN, MTUS1, MVB12B, MXD1, MXD4, MXI1, MYCBP2, MYH9, MYO10, MYO18A, MYO1E, MYO1F, MYO9B, MYOF, N4BP1, N4BP2L2, NAA20, NAALADL2, NAIP, NAMPT, NAPA, NAV2, NAV3, NBDY, NBEA, NBPF1, NCEH1, NCK1, NCK2, NCKAP5, NCOA1, NCOA2, NCOA3, NCOA5, NCOA7, NDEL1, NDFIP1, NDUFAF6, NEK10, NEK6, NEMF, NF1, NFATC2, NFATC3, NFE2L2, NFIA, NFIL3, NFKB1, NFKBID, NFYA, NFYC, NGLY1, NHLRC2, NHSL1, NIBAN1, NIN, NKD1, NLK, NLRP1, NMD3, NNT, NOL4L, NOP58, NOTCH2, NPAS3, NPL, NPM1, NPTN, NR1D2, NR3C1, NR3C2, NR4A1, NR4A2, NR4A3, NR6A1, NRIP1, NRP1, NRXN1, NSD1, NSF, NSL1, NSMAF, NSMCE2, NSRP1, NUAK1, NUDCD3, NUDT3, NUMB, NUP58, NUP98, NUPR1, NXN, OAT, OAZ1, OGA, OGFR, OGFRL1, OLA1, OLR1, OSBPL11, OSBPL1A, OSBPL6, OSTF1, OTUD4, OTULINL, OXR1, OXSR1, P2RX7, P2RY12, P3H2, P4HA1, P4HB, PABPC1, PABPC4, PACS1, PACS2, PACSIN2, PADI2, PAK1, PALD1, PANK2, PAPOLA, PAPOLG, PARD3B, PARG, PARN, PARP14, PARP8, PARP9, PARVB, PBRM1, PBX3, PCBD2, PCED1B, PCF11, PCGF5, PCNX2, PCSK5, PDCD4, PDE3B, PDE4A, PDE4B, PDE4DIP, PDE8A, PDGFB, PDGFC, PDIA3, PDIA6, PDK1, PDK3, PDK4, PDPK1, PDSS2, PEAK1, PECAM1, PELI1, PELI2, PER1, PFKFB3, PFKFB4, PGAM1, PGCKA1, PGGT1B, PGK1, PGM5, PHACTR2, PHC2, PHF14, PHF20, PHF3, PHKB, PHTF2, PHYKPL, PI4K2A, PIBF1, PICALM, PIGN, PIK3AP1, PIK3CD, PIK3CG, PIK3IP1, PIK3R1, PIK3R5, PIP4K2A, PIP5K1B, PITPNC1, PKD2, PKM, PKN2, PLAGL1, PLAUR, PLCG2, PLCL1, PLCL2, PLCXD3, PLD1, PLEKHA2, PLEKHM3, PLIN2, PLP1, PLPP1, PLSCR1, PLXDC2, PLXNC1, PMM2, PMS1, PNPLA8, POC1B, POMP, POU2F2, PPA1, PPA2, PPARD, PPARG, PPARGC1B, PPM1L, PPP1CB, PPP1R12A, PPP1R15A, PPP1R2, PPP1R21, PPP1R3B, PPP2CA, PPP2R2A, PPP3CA, PPP3CB, PPP3R1, PPP4R1, PRAG1, PRDM1, PREX1, PRIM2, PRKAG2, PRKCA, PRKCB, PRKCD, PRKCE, PRKN, PRKX, PRMT2, PRMT3, PRMT9, PRPF38B, PRR14L, PRR5, PRRC2C, PSAP, PSD3, PSMA1, PSMC6, PSME4, PSMF1, PSPC1, PTAFR, PTAR1, PTBP3, PTCHD4, PTEN, PTGDS, PTGES3, PTK2, PTK2B, PTMA, PTP4A2, PTPN1, PTPN12, PTPN18, PTPN4, PTPN9, PTPRE, PTPRJ, PUM1, PUM2, PURA, PXK, QSER1, QTMAN, R3HCC1L, R3HDM1, R3HDM2, RAB10, RAB11A, RAB1A, RAB20, RAB21, RAB28, RAB31, RAB39A, RABEP1, RABGAP1, RABGAP1L, RABGEF1, RAD51B, RAF1, RALGAPA2, RALGAPB, RALY, RANBP2, RANBP3, RAP1B, RAP1GAP2, RAP1GDS1, RAP2A, RAPGEF1, RAPGEF2, RAPGEF6, RASA1, RASAL2, RASGEF1B, RASGEF1C, RASSF2, RASSF3, RASSF4, RASSF5, RASSF8, RB1, RBAK-RBAKDN, RBM19, RBM39, RBM41, RBMS1, RBPJ, RC3H1, RCBTB2, RCSD1, RECK, REEP3, REL, RELCH, REPS1, RESF1, REV3L, RFX3, RFX7, RGL1, RGPD5, RGS1, RGS10, RGS16, RGS2, RHBDD1, RHEB, RHOB, RHOQ, RIC8B, RILPL2, RIN2, RIOK3, RIPK2, RLF, RLIM, RNASEH2B, RNASET2, RNF115, RNF125, RNF130, RNF135, RNF144B, RNF145, RNF149, RNF169, RNF213, RNF216, RNF217, RNF38, RNGTT, RNMT, ROCK2, RPAP2, RPL10, RPL13, RPL13A, RPL15, RPL17, RPL18A, RPL21, RPL23A, RPL24, RPL26, RPL27A, RPL3, RPL30, RPL32, RPL34, RPL35, RPL36A, RPL37A, RPL38, RPL39, RPL41, RPL5, RPL9, RPLP2, RPRD1A, RPRD2, RPS11, RPS12, RPS15A, RPS16, RPS18, RPS2, RPS20, RPS21, RPS23, RPS24, RPS25, RPS27, RPS28, RPS29, RPS3, RPS3A, RPS6, RPS6KA5, RPS6KC1, RPS9, RPTOR, RREB1, RSRC2, RSRP1, RSU1, RTN3, RTTN, RUBCNL, RUFY3, RUNX1, RUNX2, RYBP, RYR1, S100B, S100PBP, S100Z, SAFB, SAMD12, SAMD4A, SAMD9L, SAMHD1, SAP30, SARNP, SAT1, SAT2, SCAI, SCAMP2, SCAPER, SCFD2, SCLT1, SCMH1, SCML1, SDCBP, SDCCAG8, SDK1, SEC14L1, SEC22A, SEC23A, SEC24B, SEC62, SELENOO, SELPLG, SEM1, SEMA4D, SENP6, SEPTIN2, SEPTIN6, SEPTIN7, SERGEF, SERINC5, SERP1, SERPINB6, SERTAD2, SESN3, SESTD1, SETBP1, SETD2, SETD3, SETX, SFMBT2, SFXN5, SGK1, SGK3, SGMS1, SH3BGRL, SH3BP5, SH3KBP1, SH3RF1, SH3RF3, SH3TC1, SHLD1, SHMT1, SHOC1, SHOC2, SHPRH, SHTN1, SIGLEC8, SIK2, SIK3, SIMC1, SIPA1L1, SIPA1L2, SIRPA, SIRPB2, SKAP2, SKI, SLA, SLAIN2, SLBP, SLC10A7, SLC11A1, SLC12A6, SLC15A2, SLC16A3, SLC19A2, SLC1A3, SLC25A13, SLC25A3, SLC25A33, SLC25A36, SLC25A37, SLC29A3, SLC2A3, SLC2A5, SLC2A9, SLC38A10, SLC38A9, SLC39A10, SLC39A11, SLC43A2, SLC49A4, SLC4A7, SLC60A2, SLC71A1, SLC7A5, SLC7A6, SLC7A7, SLC8A1, SLC9A9, SLCO2B1, SLIRP, SLX4IP, SMAD2, SMARCA1, SMARCA2, SMARCA5, SMARCC2, SMC5, SMCHD1, SMCO4, SMG1, SMG6, SMIM35, SMS, SMURF1, SMYD3, SNAPC1, SNCA, SNRNP70, SNX13, SNX18, SNX24, SNX25, SNX29, SNX30, SNX8, SNX9, SOAT1, SOCS6, SOD2, SON, SORL1, SOS1, SOX5, SP100, SP110, SP140, SP140L, SPAG9, SPATA13, SPATA6, SPATS2L, SPECC1, SPI1, SPIN1, SPNS2, SPOP, SPOPL, SPP1, SPRED1, SPRED2, SPTLC2, SQSTM1, SRBD1, SREBF2, SRGAP1, SRGAP2, SRGAP2B, SRGAP2C, SRGAP3, SRGN, SRRM2, SRSF2, SRSF3, SRSF7, SSBP2, SSBP3, ST18, ST3GAL1, ST3GAL6, ST6GAL1, ST6GALNAC3, ST8SIA4, STAG1, STAMBPL1, STAT3, STAU2, STIM1, STIM2, STK17A, STK3, STK32B, STK38L, STPG2, STRAP, STRBP, STX11, STX16, STXBP5, SUCLA2, SUCLG2, SUCO, SUFU, SUMF1, SUPT3H, SUPT6H, SUSD6, SWAP70, SYAP1, SYK, SYNDIG1, SYNGR2, SYT17, SYT6, SYTL3, TAB2, TAF1D, TAF3, TAF5L, TAGAP, TAL1, TAMALIN, TANC1, TANC2, TANGO6, TAOK3, TASOR, TASOR2, TASP1, TBC1D1, TBC1D14, TBC1D16, TBC1D30, TBC1D4, TBC1D5, TBC1D8, TBCA, TBCK, TBK1, TBL1XR1, TBXAS1, TCF12, TCF4, TCF7L2, TDRD3, TDRD7, TENM4, TENT4B, TET3, TFCP2, TFEC, TFRC, TGFB1, TGFBR2, THADA, THEMIS2, THOC2, TIAM1, TIAM2, TIMM23B, TIMP2, TIPARP, TLE4, TLN2, TLR1, TLR10, TLR5, TM6SF1, TM7SF3, TMCC1, TMED8, TMEM106A, TMEM117, TMEM135, TMEM140, TMEM156, TMEM164, TMEM245, TMEM260, TMEM39A, TMEM65, TMIGD3, TMLHE, TMOD2, TMSB4X, TMT1A, TNFRSF10B, TNFRSF1A, TNFRSF1B, TNIK, TNRC6B, TNS3, TOM1, TOP1, TOP2B, TPK1, TPM4, TPP2, TPT1, TPTEP2-CSNK1E, TRA2B, TRAF3, TRAF3IP3, TRAK1, TRANK1, TRAPPC12, TRAPPC8, TRAPPC9, TRERF1, TRIM44, TRIO, TRIP11, TRNAU1AP, TRPC4AP, TRRAP, TSLIG1, TSNAX, TTC13, TTC14, TTC17, TTC28, TTC7A, TTC7B, TTYH3, TUBA1A, TUBGCP2, TUBGCP3, TULP4, TUT7, TXNIP, TXNRD1, TYMP, UBA1, UBA2, UBA6, UBAP1, UBAP2L, UBASH3B, UBC, UBE2B, UBE2D3, UBE2E1, UBE2E2, UBE2E3, UBE2F, UBE2H, UBE2R2, UBE2W, UBE3C, UBE3D, UBL3, UBR1, UBR3, UBR5, UBXN2B, UGCG, UGGT2, ULK2, UMAD1, UQCRH, URI1, USP10, USP24, USP25, USP33, USP36, USP37, USP47, USP53, USP6NL, USP9Y, USPL1, UST, UTRN, UVRAG, VAPA, VAV1, VAV2, VEGFA, VGLL4, VIM, VKORC1L1, VMP1, VOPP1, VPS13B, VPS26A, VPS37B, VPS41, VPS45, VPS53, VPS54, VSIG4, VTI1A, WAC, WASF2, WASHC1, WASHC4, WBP11, WDFY2, WDFY3, WDFY4, WDPCP, WDR20, WDR27, WDR37, WDR45B, WDR48, WDR7, WDR70, WDR91, WIPF1, WIPI2, WNT2B, WSB1, WTAP, WWC2, WWP2, XAF1, XKR6, XRCC4, XRCC5, XRCC6, XYLT1, YAF2, YBX3, YEATS2, YLPM1, YPEL2, YTHDC1, YTHDC2, YTHDF3, ZBED5, ZBTB1, ZBTB20, ZBTB25, ZBTB35, ZBTB38, ZBTB44, ZC3H12C, ZC3H15, ZC3H3, ZC3HAV1, ZCCHC7, ZDHHC14, ZDHHC2, ZDHHC21, ZEB2, ZFAND5, ZFHX3, ZFP36, ZFP36L2, ZFX, ZMAT3, ZMIZ1, ZMYM2, ZMYM4, ZMYND11, ZMYND8, ZNF106, ZNF141, ZNF143, ZNF148, ZNF236, ZNF254, ZNF277, ZNF292, ZNF331, ZNF33A, ZNF362, ZNF407, ZNF438, ZNF516, ZNF609, ZNF618, ZNF638, ZNF652, ZNF678, ZNF706, ZNF710, ZNF718, ZNF721, ZNF780B, ZNF782, ZNF800, ZNF846, ZNF91, ZNRF2, ZXDC, ZYG11B
